Paper: PMC4408411
Source: Rummagene, which extracts columns of genes from supplementary tables. Genes are given as human symbols even where the study used another organism, and not in the table's order.

Column: msv016.pdf-4-Table_2
Genes (13): ACOT7, AFG3L2, ANXA2, BCL6, ITM2B, LY86, MBNL2, MRPL33, PSME3, RPL23, SH3GLB1, SOCS3, VIM

Column: supp_msv016_Videvall_Supplementary_Tables_S1-3.xlsx-Supplementary_Table_S1-Unnamed_1
Caption: Supplementary Data
Genes (635): ABCA13, ABCC4, ABCG2, ABCG4, ABHD14B, ABHD3, ACADSB, ACO1, ACTR3, ACTR8, ADA, ADI1, ADNP2, AFF4, AFG3L2, AGPS, AHCTF1, AIG1, AIMP1, AK4, AKAP17A, ALDH18A1, ALDH1A2, ALDH2, ALKBH3, ALKBH5, AMD1, ANKDD1B, ANKRD46, ANXA13, ANXA2, ANXA4, AP3D1, AP3M1, ARHGAP18, ARIH1, ARNT, ARPC3, ASB9, ASCC1, ASMTL, ASXL2, ATF4, ATM, ATOX1, ATP1B1, ATP5F1C, ATP6V0C, ATP6V0E1, ATRX, ATXN1, ATXN7L1, AURKA, AVEN, AZIN1, B2M, B3GALT4, BABAM2, BCL6, BDH1, BDP1, BFAR, BICRAL, BLM, BLOC1S4, BLOC1S6, BLVRA, BMAL1, BNIP1, BORCS7, BTBD9, CACNA1E, CAPZA1, CARS1, CASD1, CASP10, CASP7, CASQ2, CAST, CBY1, CCDC59, CCNA2, CCNC, CCNH, CCT4, CD69, CDIN1, CDK13, CDKAL1, CDKN1A, CDYL, CENPE, CFAP20, CFAP90, CFHR5, CFI, CFLAR, CHST15, CIAO3, CISH, CKAP2L, CLK2, CMIP, CMTM6, CNGB3, CNKSR3, CNP, COA7, COA8, COG5, COL23A1, COL4A5, COMMD10, COPB1, COX10, COX17, COX6C, COX7A2, COXFA4, CRADD, CRISPLD2, CRYZL1, CSF1R, CSTF1, CTCF, CTDSPL, CUL3, CWC27, CYB5R2, CYSTM1, DAD1, DARS1, DCAF13, DCSTAMP, DCTN3, DDX27, DDX47, DEK, DERL3, DGKE, DHX58, DIS3L2, DMC1, DNAJC12, DNALI1, DOCK11, DPCD, DRAM1, DTNBP1, DYRK3, EAF2, EEA1, EEIG2, EFHB, EFHD1, EGLN1, EHD4, EIF5B, ELOVL1, ELOVL5, EML1, EMSY, ENOPH1, EPB41L2, EPSTI1, ERN1, ERO1A, ERP44, ESD, ETF1, ETFA, ETFRF1, ETV7, EXOC3, EXOC5, EXOG, EXOSC9, FAM107B, FAM222B, FAM8A1, FANCL, FBRSL1, FBXO34, FBXO48, FECH, FERRY3, FGD6, FHIT, FKBP3, FKBP6, FLOT2, FLT4, FN1, FOCAD, FOXO3, FOXO4, FRA10AC1, FTO, GAB3, GADD45G, GALK1, GARRE1, GATD3, GCHFR, GCNT7, GDPD5, GGPS1, GGT1, GLA, GLRX3, GMPR, GNG5, GNMT, GORAB, GPHN, GPHRB, GPN2, GPR17, GPR19, GSTK1, GSTZ1, GTF2A1, GTF3C5, GYPC, H3-3A, HEATR1, HEBP1, HELB, HELLS, HELQ, HENMT1, HERC1, HERC4, HINT3, HMCES, HMGB1, HNRNPD, HNRNPLL, HPGDS, HPS5, HSCB, HSDL2, HTATIP2, HUS1, HYDIN, HYKK, IFT20, IFT27, IFT57, IFT88, IKZF1, IL15, IL1B, IL7, IMPACT, ING5, INO80, INO80C, INPP5A, INTS13, IP6K1, IRAK2, IRF1, IRS4, ISCU, ISY1, ITGA6, ITGB5, ITM2B, ITPK1, ITPR2, JAKMIP1, JMJD8, JMY, KATNBL1, KCNK5, KCTD3, KHDC4, KIT, KL, KLHDC3, KLHL7, KMT2E, KNTC1, KPNA4, KXD1, LGALS2, LGALS8, LMLN, LMOD2, LPCAT3, LPIN2, LPL, LRRFIP2, LSMEM1, LTV1, LY86, LYG1, LYPLAL1, MAP2K3, MAP3K20, MAP3K8, MAPK13, MAPT, MATK, MBNL2, MCU, ME2, MED1, MED26, MED8, MEIS2, MFSD1, MGST1, MGST3, MICALL1, MICU2, MINDY2, MKRN1, MOV10, MPHOSPH6, MPRIP, MPST, MR1, MRPL20, MRPL21, MRPL23, MRPL33, MRPL38, MRPL42, MRPL43, MRPL48, MRPS18A, MRRF, MRTFB, MRTO4, MT-ATP6, MT-CO2, MT-CO3, MT-CYB, MT-ND1, MT-ND4, MT-ND4L, MT-ND5, MT-ND6, MTERF3, MTHFD2, MTM1, MTPAP, MTRES1, MTURN, MYT1, N4BP2, NAA25, NAA35, NAMPT, NAPG, NARS1, NASP, NCOA4, NDUFA1, NDUFA12, NDUFB10, NDUFB3, NDUFS4, NDUFV2, NDUFV3, NEDD4, NFIA, NFIL3, NFKBIE, NHERF2, NHP2, NKRF, NLRC5, NME5, NMI, NPAT, NRIP1, NSD2, NT5C2, NT5C3A, NTAQ1, NTMT1, NUB1, NUDT2, NUDT9, NUP153, NUP205, NUP42, NUP98, NUTF2, NXPE3, OGFR, ORC3, OSBPL9, OSER1, OSMR, OTUD1, P2RY2, PABPC1, PARP12, PARP15, PARP3, PCGF5, PCID2, PCSK5, PDCD10, PDCD7, PDCL3, PDE3B, PER2, PFDN1, PFDN4, PFN2, PHF12, PHF20, PHF3, PIGG, PIK3CA, PINX1, PLCB2, PLOD2, PLS3, PLSCR4, POLB, POLG2, POLR2L, POU2F1, PPA1, PPCS, PPIB, PPIH, PPM1F, PPP2CB, PPP2R3B, PPTC7, PREX1, PRIMPOL, PRKAR2A, PROZ, PRPF38A, PRPH2, PSMD14, PSME3, PSTK, PTEN, PTGR1, PTP4A1, PTPN1, PTPRB, PUDP, QNG1, QPCT, QRSL1, QSER1, RAB11A, RAB19, RAB1A, RAB3GAP1, RACGAP1, RAD50, RAD9B, RALGPS2, RARRES1, RBM12B, RBM18, RBM33, RBM43, RBM45, RBM6, RESF1, REV1, RHOBTB3, RHOC, RIGI, RINT1, RIPK1, RIT1, RLF, RMDN1, RMI2, RNF103, RNF126, RNF14, RNF146, RNF20, RNF8, RNFT1, RPL13A, RPS6KB1, RSBN1L, RXYLT1, SAMD9L, SARNP, SART3, SCRN3, SDE2, SDR39U1, SEC23A, SELENOK, SELENOT, SELL, SERINC5, SERPINC1, SETD1B, SF3A1, SH3GLB1, SIRT1, SIRT6, SLC10A1, SLC10A4, SLC16A14, SLC17A5, SLC22A4, SLC23A2, SLC25A21, SLC25A32, SLC25A38, SLC25A43, SLC30A4, SLC37A4, SLC67A1, SLC9D1, SLIRP, SMIM20, SMIM8, SMPD2, SNAP23, SNX16, SOX10, SPOCK3, SRF, SRI, SRP68, SRSF1, SSH2, SSR1, ST3GAL1, STAT5A, STIL, STX17, SUDS3, SUN1, SUPV3L1, SVIP, SYNJ1, SYNM, TAB1, TAF11, TAF13, TAF3, TARS3, TBC1D1, TBC1D13, TCEANC2, TFPI, TGM3, THAP4, THG1L, TIMM23B, TLCD5, TLK2, TMEM141, TMEM41B, TMEM50B, TMEM63A, TMEM70, TNFAIP8, TNPO1, TOB1, TOPORS, TOR1B, TPD52L2, TPP2, TPRA1, TRADD, TRAF3IP3, TRIM2, TRIM25, TRIP12, TRMT11, TSEN15, TSHR, TSPAN8, TTC3, TTC32, TUBB1, TUBB6, TXNDC17, U2AF1, UBA3, UBA5, UBE2D2, UBE2H, UBE2Q1, UBP1, UBQLN4, UBR2, UFD1, UFSP2, UQCRC1, UROD, UROS, USP16, USP7, USP9X, UVRAG, UXS1, VAMP3, VCPIP1, VEZF1, VPS26B, VPS8, VRK2, WDR19, WDR41, WDR47, WWP1, XPO1, YARS1, YTHDF3, YY1, ZBTB11, ZBTB34, ZBTB7C, ZC3H6, ZCRB1, ZDHHC13, ZDHHC14, ZFAND4, ZNF407, ZNF618, ZNFX1, ZSWIM7

Column: supp_msv016_Videvall_Supplementary_Tables_S1-3.xlsx-Supplementary_Table_S2-Unnamed_1
Caption: Supplementary Data
Genes (903): ABCA13, ABCC4, ABCF2, ABCG2, ABHD14B, ABHD3, ACAA2, ACADSB, ACBD3, ACLY, ACO1, ACOT7, ACTR3, ACTR8, ADA, ADAT1, ADI1, ADNP2, ADPRM, ADSL, ADSS2, AFF4, AFG3L2, AGPS, AHSA1, AIG1, AIMP1, AK4, AKAP1, ALAD, ALDH18A1, ALDH1A2, ALDH6A1, ALKBH3, ALKBH5, AMD1, AMMECR1L, ANGEL1, ANKRD16, ANKRD46, ANXA13, ANXA4, AP3D1, AP3M1, APLP2, APP, ARFGAP2, ARFGAP3, ARIH1, ARL6IP5, ARMC7, ARNT, ARPC1A, ASB3, ASB6, ASB9, ASCC1, ASMT, ASRGL1, ASXL1, ATG2B, ATM, ATP5F1C, ATP5MC2, ATP6V0A1, ATP6V0C, ATP6V0E1, ATP7A, ATRX, ATXN1, ATXN7L1, AURKA, AVL9, AZIN1, B2M, B3GALT4, BCL6, BCO1, BDH1, BDP1, BFAR, BICRAL, BIRC5, BLM, BLMH, BLOC1S4, BLOC1S6, BLVRA, BMAL1, BNIP1, BORCS7, BST1, BTBD9, C2CD3, CACHD1, CAPN1, CAPZA1, CARS1, CASD1, CASP7, CASP8AP2, CASQ2, CAST, CAVIN1, CBR1, CBX4, CBY1, CCDC25, CCDC59, CCNA2, CCNC, CCND1, CCNH, CCT3, CCT4, CD200, CD302, CD55, CD69, CDC23, CDC42SE1, CDK13, CDKAL1, CDKN1A, CDO1, CDYL, CENPE, CEP70, CEP95, CERS4, CERS5, CFAP20, CFAP251, CFAP90, CFHR5, CFI, CFLAR, CH25H, CHCHD7, CHLSN, CHMP1B, CHPF2, CIAO2A, CIAO3, CISH, CKAP2L, CLDN12, CMTM6, CNOT2, CNP, COA4, COA6, COA7, COA8, COG5, COL23A1, COL4A5, COMMD1, COMMD10, COMMD6, COPB1, COQ6, COX10, COX14, COX17, COX6C, COXFA4, CRADD, CRBN, CRIP2, CRY2, CRYZL1, CSF1R, CSTF1, CTCF, CUL3, CYB5R2, CYFIP1, CYSTM1, D2HGDH, DAD1, DARS1, DARS2, DCAF13, DCSTAMP, DCTN3, DCUN1D3, DDI2, DDX19A, DDX21, DDX27, DDX31, DDX50, DDX51, DECR1, DECR2, DEK, DERL2, DERL3, DHX29, DHX37, DIS3L2, DKC1, DMXL1, DNAJC12, DNAJC17, DNAJC28, DNALI1, DOCK11, DPCD, DRAM1, DRG1, DRG2, DTNBP1, DUS1L, DUSP7, DYRK3, EAF2, EEA1, EEFSEC, EFHB, EFHD1, EGLN1, EHD4, EIF3I, EIF3J, EIF5B, ELAC2, ELOVL1, ELOVL5, EML1, EMSY, ENOPH1, EPB41L2, EPN2, ERGIC1, ERLEC1, ERN1, ERO1A, ERP44, ESD, ETF1, ETFA, ETFRF1, ETV7, EXOC3, EXOC5, EXOG, EXOSC9, EXTL3, EZR, FADS3, FAM107B, FAM219B, FAM222B, FAM53A, FAM8A1, FANCL, FBXO34, FBXW11, FECH, FEZ2, FGD6, FHIT, FIG4, FKBP3, FLOT2, FMC1, FOCAD, FOXO3, FOXO4, FRA10AC1, FRMD7, FTO, GAA, GAB3, GADD45G, GALK1, GALR2, GARRE1, GATA2, GATAD2A, GATAD2B, GATD3, GCHFR, GCNA, GCNT7, GEMIN2, GFER, GGPS1, GGT1, GIGYF2, GLA, GLRX3, GMPR, GNA11, GNG5, GNMT, GNPDA2, GORAB, GPAT4, GPD2, GPER1, GPHN, GPHRB, GPN2, GPR107, GPR17, GSTK1, GTF2A1, GTF2H1, GTF3C5, GTPBP4, GUCD1, GYPC, H3-3A, HADHA, HDDC2, HEATR1, HEBP1, HELB, HENMT1, HERC1, HERC4, HINT3, HIVEP2, HM13, HMBS, HMGB1, HNRNPD, HNRNPLL, HPGDS, HPS5, HSCB, HTATIP2, HUS1, HYDIN, HYI, HYKK, HYOU1, ICA1, IFNAR1, IFT20, IFT27, IFT57, IFT74, IGF2R, IK, IKZF1, IL15, IL1B, IL4R, IL7, IMPACT, ING5, INO80, INO80C, INPP5A, INTS13, IRAK2, IRS4, IST1, ITFG2, ITGA4, ITGA6, ITM2B, ITPK1, ITPR2, JAKMIP1, JMJD8, JMY, KANSL1L, KATNBL1, KCNK5, KCNQ1, KIT, KL, KLHDC2, KLHDC3, KLHL11, KLHL7, KMT2A, KMT2E, KNTC1, KPNA4, KPNA5, KXD1, LAMP2, LARP1B, LCMT2, LEO1, LETM2, LGALS2, LGALS3, LGALS8, LMBR1L, LMLN, LMNB2, LMOD2, LMTK2, LPCAT3, LPIN2, LPL, LRWD1, LSMEM1, LTK, LY86, LY96, LYG1, LYPLAL1, LYSMD3, MAML1, MAP1LC3B, MAP2K3, MAP3K14, MAP3K20, MAP3K8, MAPK13, MAPKAPK5, MAPT, MARVELD1, MATK, MCM5, MCTS1, MCU, ME2, MEA1, MED1, MED26, MED8, MEIS2, METTL9, MFAP3, MFSD1, MGA, MGST1, MGST3, MICALL1, MICU2, MINDY2, MIPOL1, MKRN1, MLLT3, MMACHC, MORC3, MOV10, MPHOSPH6, MPRIP, MPST, MR1, MRPL20, MRPL21, MRPL24, MRPL33, MRPL38, MRPL42, MRPL43, MRPL48, MRPS11, MRPS18A, MRPS26, MRPS9, MRTFB, MRTO4, MT-ATP6, MT-CO2, MT-CO3, MT-CYB, MT-ND1, MT-ND4, MT-ND4L, MT-ND5, MT-ND6, MTERF3, MTHFD2, MTM1, MTMR1, MTPAP, MTRES1, MTRF1L, MYD88, N4BP2, NAA25, NAA35, NAGA, NAMPT, NAPG, NARF, NARS1, NASP, NAT10, NCOA3, NCOA4, NDUFA1, NDUFA12, NDUFB10, NDUFB3, NDUFS4, NDUFV2, NEDD4, NEFL, NFIA, NFIC, NFIL3, NFKBIE, NHERF2, NHP2, NKRF, NKX6-3, NLRC5, NME5, NMI, NOL10, NOL11, NOP14, NPAT, NPEPPS, NPM3, NPTN, NRIP1, NSD2, NSD3, NSF, NT5C3A, NTAN1, NTAQ1, NTMT1, NUB1, NUDCD2, NUDT2, NUDT9, NUP153, NUP205, NUP42, NUP98, NUS1, NXPE3, NYX, OGFR, ORC3, OSBPL9, OSER1, OSMR, OTUD1, OXSM, P2RY2, P4HTM, PABPC1, PALMD, PAM16, PANX1, PARG, PARP15, PARP3, PAXBP1, PCGF5, PCID2, PCSK5, PDCD10, PDCD11, PDCD6, PDCD7, PDCL3, PDHA1, PDP2, PECAM1, PER2, PEX7, PFDN1, PFN2, PHF12, PHF20, PHF3, PHPT1, PI4KA, PIGG, PIGT, PIGX, PIK3CA, PINX1, PKN3, PLBD2, PLCB2, PLCB4, PLCG2, PLD4, PLEKHM3, PLOD2, PLS3, PLSCR4, PNPLA4, POFUT2, POLB, POLG2, POLQ, POLR2L, POP1, PPA1, PPA2, PPCS, PPIB, PPIE, PPM1F, PPM1G, PPP1R10, PPP1R2, PPP2CB, PPP2R3B, PPTC7, PRCC, PRELID3A, PREX1, PROM2, PROZ, PRPF38A, PSMA1, PSMD14, PSME3, PSTK, PTBP1, PTEN, PTGR1, PTPRB, PTRHD1, PUDP, PWP2, QNG1, QPCT, RAB11A, RAB19, RAB1A, RAB20, RAB25, RAB3GAP1, RAB43, RABEPK, RAC1, RAC3, RACGAP1, RAD9B, RALGPS2, RAP1GAP2, RARRES1, RBBP6, RBM12B, RBM15B, RBM18, RBM24, RBM33, RBM34, RBM38, RBM43, RBM45, RC3H2, RCC1L, RER1, RESF1, REV1, RHD, RHOBTB3, RHOC, RIC1, RIGI, RINT1, RIPK1, RIT1, RLF, RLIG1, RMDN1, RMI2, RNF103, RNF11, RNF111, RNF126, RNF138, RNF14, RNF146, RNF166, RNF20, RNF8, RNFT1, RPA2, RPL13A, RPL23, RPLP1, RPS10, RPS6KB1, RRAGC, RREB1, RSBN1L, RXYLT1, S100A4, SACM1L, SAMD9L, SAMM50, SARNP, SART3, SASS6, SCAF4, SCRN3, SCYL2, SDAD1, SDE2, SDF4, SDHAF3, SDHAF4, SDHB, SDR39U1, SEC23A, SEC24D, SELENOK, SELL, SENP5, SERINC5, SERPINB11, SERPINC1, SERPINE2, SERPING1, SERPINI1, SF3A1, SF3B1, SH3BGRL2, SH3GLB1, SHLD1, SIRT1, SIRT6, SLC10A1, SLC10A4, SLC16A14, SLC17A5, SLC23A2, SLC25A21, SLC25A32, SLC25A33, SLC25A38, SLC25A42, SLC25A43, SLC30A4, SLC30A9, SLC35B1, SLC35E1, SLC37A4, SLC46A1, SLC48A1, SLC67A1, SLC7A4, SLC7A6, SLC9D1, SLIRP, SMAP2, SMG6, SMIM20, SMIM8, SMNDC1, SMPD2, SMURF2, SNX11, SNX12, SNX3, SOCS3, SP1, SPATA2, SPICE1, SPOCK3, SRF, SRI, SRP68, SRXN1, SSH2, SSR1, ST3GAL1, STAG2, STAT5A, STIL, STX11, STX17, STX8, STYXL1, SUCO, SUDS3, SUN1, SUPV3L1, SVIP, SYNM, TAF11, TAF13, TAF3, TARS3, TBC1D1, TBC1D10A, TBC1D13, TBC1D14, TBC1D31, TCEANC2, TCF3, TCTN3, TERF2IP, TFPI, TGM3, THAP4, TIMM23B, TLCD5, TLK2, TM2D3, TM9SF2, TMEM141, TMEM230, TMEM41B, TMEM50B, TMEM63A, TMEM70, TMEM9, TMEM97, TMF1, TMTC3, TNFAIP8, TNPO1, TOPORS, TOR1AIP2, TOR1B, TPD52L2, TPP2, TPRA1, TPX2, TRADD, TRAF3IP3, TRAFD1, TRIM2, TRIM25, TRIP12, TRMT11, TRUB1, TSEN15, TSHR, TSPAN8, TTC3, TTC4, TTC7A, TUBA4A, TUBB6, TXNDC17, TXNL1, U2AF1, UBA3, UBA5, UBA6, UBE2D2, UBE2E1, UBE2H, UBE2Q1, UBE3A, UBE4B, UBLCP1, UBP1, UBQLN4, UBR2, UBR5, UCK1, UFD1, UQCRC1, UROD, UROS, USP38, USP7, USP9X, UTP18, UXS1, VAMP3, VANGL1, VCPIP1, VDAC1, VEZF1, VIM, VPS26B, VPS53, VPS8, VRK2, WBP1L, WDR19, WDR20, WWP1, XPA, XPOT, YARS1, YTHDC2, YTHDF3, YY1, ZBTB26, ZBTB7C, ZC3H6, ZDHHC13, ZFAND4, ZNF143, ZNF236, ZNF280D, ZNF407, ZNF593, ZNF622, ZNF644, ZNF654, ZNF821, ZNFX1, ZSWIM7
